Paper: PMC10305773
Source: Rummagene, which extracts columns of genes from supplementary tables. Genes are given as human symbols even where the study used another organism, and not in the table's order.

Column: idr-16-4073.pdf-0-Strains
Genes (14): KRT10, KRT14, KRT15, KRT16, KRT17, KRT19, KRT24, KRT25, KRT27, KRT31, KRT34, KRT5, KRT7, KRT9
